Paper: PMC9109318
Source: Rummagene, which extracts columns of genes from supplementary tables. Genes are given as human symbols even where the study used another organism, and not in the table's order.

Column: 12885_2022_9602_MOESM9_ESM.xlsx-Table_S6-Unnamed_1
Caption: (Fig. 4B). The complete mutation list of all samples is provided in Supplementary Table **S6**  Additional file 9: Table S6. Compelete list of mutations detected in 85 samples from Cohort II
Genes (226): RUNX1T1, NTRK1, EPHA3, APC, FANCD2, NKX2-1, RNF43, SMARCB1, TSHR, TUBB3, SOX2, SLC34A2, RAD50, FH, PARP2, MDM4, STMN1, NF2, XRCC1, SMAD4, RET, BRD4, CDKN2A, CYP2D6, MYC, PRKCI, SUFU, MLH3, RICTOR, TNFAIP3, TSC1, BRAF, CCNE1, PTCH1, ERBB3, ATR, KMT2C, KIT, KMT2A, AKT2, EZH2, CHEK1, RRM1, TSC2, BUB1B, PAK3, MTOR, NFE2L2, PKHD1, GATA3, TNFSF11, KRAS, STAG2, DPYD, MECOM, CDK4, PTK2, ARID1B, ZNF217, RARA, PIK3R1, RAF1, PIK3R2, DLL3, FANCL, PALB2, SPOP, RAD51B, HNF1A, PARP1, JAK3, PBRM1, FGFR1, IFNGR1, SMAD2, LRP1B, AURKA, MDM2, NTRK2, ARID1A, PRKN, ALK, PGR, NTRK3, NOTCH1, STK11, GATA6, MYH9, CHEK2, CCND1, FLT4, BRCA2, GRM8, TTF1, FANCG, CHD4, GATA4, HDAC9, SPRY4, BRCA1, IGF1R, GATA2, FLT1, CD74, CDKN1A, SDHB, BMPR1A, EP300, EGFR, SDHD, AMER1, PDCD1, CDKN2B, IDH1, BLM, KDM5A, AXIN2, SMARCA4, MED12, IDH2, FAT1, FANCI, PTPN13, PRKACA, NOTCH2, NAT1, NCOR1, TOP2A, CDC73, TP53, MET, TGFBR2, BAX, NF1, TMEM127, PPARD, PRF1, CDK12, BRIP1, PTPN11, BCR, YAP1, ATRX, RAD51D, PTEN, BTK, INPP4B, RECQL4, RPTOR, CREBBP, KDR, FGF19, CCN6, PDGFRB, CDH1, LZTR1, UGT1A1, PPP2R1A, WRN, FANCA, PIK3CA, PDE11A, AR, KLLN, DENND1A, PMS1, EPAS1, PRSS1, SRC, XPA, ERBB4, MPL, PDGFRA, KMT2B, MEN1, MYCN, GATA1, NBN, ATM, BARD1, ERCC2, MCL1, CTNNB1, ARID2, RB1, MSH2, SOS1, MYCL, EPCAM, VEGFA, NSD1, PAX5, DAXX, WT1, FOXA1, FBXW7, GNAS, SETBP1, MSH6, CDK8, PRDM1, BTG2, NRG1, RAD51C, PTPRD, SMO, CASP8, POLD1, GRM3, MLH1, WAS, ROS1, RAD54L, THADA, GSTM1, POLE, PALLD, EPHA2, PMS2, CEBPA, FGFR4, ERCC5, GNAQ, FGFR2, AXL, MAP3K1
